Source: Rummagene, which extracts columns of genes from supplementary tables. Genes are given as human symbols even where the study used another organism, and not in the table's order.

Genes (1698): A2M AACS AARS1 AARS2 AASDH AASS ABCA1 ABCA10 ABCA12 ABCA13 ABCA2 ABCA3 ABCA4 ABCA5 ABCA6 ABCA7 ABCA9 ABCB10 ABCB11 ABCB4 ABCB5 ABCB6 ABCB8 ABCC1 ABCC10 ABCC12 ABCC2 ABCC3 ABCC4 ABCC5 ABCC6 ABCD2 ABCD3 ABCG1 ABCG2 ABCG5 ABCG8 ABL2 ACAA1 ACACA ACACB ACADL ACADSB ACAP2 ACAP3 ACE ACLY ACO1 ACOX2 ACOX3 ACSL3 ACSL4 ACSM1 ACSM3 ACSM4 ACSS1 ACSS3 ACTN4 ACVR1 ACVR2A ACVRL1 ADA ADAM17 ADAR ADCY1 ADCY10 ADCY2 ADCY3 ADCY4 ADCY5 ADCY6 ADCY8 ADCY9 ADH1A ADH1C ADRA1B ADRA2A ADRA2B AGAP1 AGAP2 AGL AGPS AGRN AGXT AGXT2 AIFM1 AK5 AKR1B10 AKR1C2 AKR1D1 AKT3 ALAS2 ALDH18A1 ALDH1A2 ALDH1A3 ALDH1B1 ALDH6A1 ALDOB ALDOC ALG10 ALG13 ALG5 ALLC ALOX12B ALOX15B ALOX5 ALPP AMDHD1 AMOTL1 AMPD1 AMPD2 AMPH AMY2B ANAPC1 AOC2 AOC3 AOX1 AP2A1 AP3B1 AP4E1 APAF1 APC AQR AR ARAP1 ARAP2 ARAP3 ARHGAP35 ARHGAP5 ARHGEF12 ARHGEF6 ARHGEF7 ARSG ASAH2 ASAP1 ASAP2 ASAP3 ASL ASNS ATG4A ATG4C ATG7 ATIC ATM ATP1A2 ATP1A4 ATP1B4 ATP2A1 ATP2A2 ATP2B1 ATP2B3 ATP2B4 ATP4A ATP5F1C ATP6AP1 ATP6V0A2 ATP6V0A4 ATP6V0D1 ATP6V1A ATP6V1B1 ATP6V1B2 ATP6V1H ATR AVPR1A AVPR1B AWAT2 AXIN1 AXIN2 AZI2 B2M B3GALT2 B3GNT3 B4GALNT1 BBOX1 BCKDHB BCL10 BECN1 BIRC3 BIRC6 BLM BMAL1 BMP2 BMP4 BMP5 BMP7 BMPR1A BMPR2 BRAF BRCA2 BRS3 BTRC BUB1 C3 C3AR1 C4BPA C5 C5AR1 C6 C7 C8A C8B C9 CA13 CACNA1A CACNA1B CACNA1C CACNA1E CACNA1F CACNA1G CACNA1H CACNA1I CACNA1S CACNA2D4 CACNB2 CACNB4 CACNG3 CAD CALCR CAMK4 CANX CARD11 CARD6 CARD8 CARS2 CASP6 CAT CBL CBLB CCKAR CCKBR CCL1 CCNA2 CCND1 CCR6 CD1A CD1B CD1D CD1E CD22 CD244 CD34 CD44 CD5 CD6 CD81 CD86 CDC25A CDC25B CDC5L CDH1 CDH15 CDH2 CDH3 CDH4 CDH5 CDK4 CDK5 CDKN1B CER1 CERK CES2 CFH CFI CFTR CGN CHAT CHD8 CHERP CHIT1 CHPT1 CHRD CHRM3 CHRM4 CHRNA1 CHRNA3 CHRNA4 CHRNA9 CHRNB2 CHRNB3 CHRNB4 CHRND CHRNG CHST1 CHST2 CHST6 CHSY3 CHUK CKM CLCA1 CLCA2 CLCA4 CLDN1 CLDN8 CLOCK CLTCL1 CMA1 CMAS CMPK2 CNDP1 CNGA4 CNGB1 CNOT1 CNTF CNTN2 CNTNAP1 CNTNAP2 COL11A1 COL11A2 COL1A2 COL2A1 COL3A1 COL4A1 COL4A4 COL5A1 COL5A2 COL5A3 COL6A1 COL6A2 COL6A3 COL6A6 COMT COP1 COX11 CP CPA3 CPB2 CPEB1 CPT1A CPT2 CRAT CREB1 CREB3L1 CREB3L3 CREB5 CREBBP CRNKL1 CS CSF1R CSK CSNK1G2 CSNK2A1 CSNK2A2 CTH CTLA4 CTNNA1 CTNNA2 CTNNA3 CTNNB1 CTNNBL1 CTNND1 CTSC CTSE CTSW CUL1 CUL3 CUL4A CUL4B CXCR2 CYB5R1 CYC1 CYP11B1 CYP11B2 CYP17A1 CYP1A2 CYP26A1 CYP26B1 CYP26C1 CYP2A13 CYP2C18 CYP2C19 CYP2C9 CYP46A1 CYP4F2 CYP4F3 CYP7A1 CYP7B1 CYP8B1 CYSLTR2 DAAM1 DAB2 DARS1 DARS2 DBT DCC DCLRE1C DCTN1 DDB1 DDIT4 DDX23 DDX3X DDX5 DGAT1 DGAT2 DGKD DGKG DGKH DGKI DGKZ DHODH DHX15 DHX38 DHX58 DHX8 DIAPH2 DIAPH3 DIS3 DKK1 DKK2 DLD DLL1 DMGDH DNA2 DNM1 DNMT3A DNMT3B DNTT DOCK1 DOCK2 DOT1L DPYD DPYS DPYSL2 DPYSL5 DRD1 DRD2 DRD5 DTX1 DTX4 DUSP16 DUSP6 DVL2 DVL3 DYNC1H1 DYNC1I1 DYNC1LI1 DYNC1LI2 E2F1 E2F5 ECHS1 ECI2 EDAR EDC3 EDC4 EDNRA EEA1 EFNB3 EFTUD2 EGF EGFR EHD2 EHD3 EHD4 EHHADH EHMT1 EIF4A3 ELMO1 ELOVL2 ENPEP ENPP1 ENTPD5 ENTPD8 EP300 EPB41 EPB41L1 EPB41L2 EPB41L3 EPHA1 EPHA2 EPHA3 EPHA4 EPHA6 EPHA7 EPHA8 EPHB1 EPHB3 EPHB4 EPHB6 EPN2 EPRS1 EPS15 ERBB2 ERBB3 ERBB4 ERCC2 ERCC3 ERCC4 ERCC5 ERCC6 ESPL1 ETS2 ETV6 ETV7 EXOC3 EXOG EXOSC10 EXT1 EXTL1 F11 F13A1 F13B F2 F2R F2RL1 F5 F7 F8 F9 FAR1 FARP2 FARSA FAS FASN FBXO43 FBXO5 FBXW11 FBXW7 FER FES FGA FGB FGD1 FGF10 FGF23 FGF6 FGFR4 FGG FH FLAD1 FLNA FLNC FLT1 FLT3 FLT4 FMN2 FMO3 FMO4 FPGS FPGT FSHR FTCD FUT1 FUT4 FUT8 FUT9 FYN FZD1 FZD10 FZD2 FZD4 FZD6 FZD7 FZD8 FZD9 FZR1 G6PC2 GAA GABBR2 GABRA3 GABRA4 GABRA5 GABRA6 GABRB1 GABRB2 GABRB3 GABRG1 GABRG3 GABRQ GABRR1 GABRR2 GAD1 GALC GALNT1 GALNT10 GALNT13 GALNT17 GALNT2 GALNT3 GALNT5 GALNT8 GALNTL6 GATM GBA1 GCGR GCLC GCNT2 GDF6 GFPT1 GGA2 GHSR GJA1 GK GK2 GLB1 GLDC GLI1 GLI3 GLP1R GLP2R GLRA1 GLRA2 GLRA3 GLRB GLS GLUD2 GMPS GNA11 GNA12 GNA13 GNAI3 GNAQ GNB4 GNB5 GNPAT GNPTAB GNPTG GNRHR GOT1 GPAM GPAT4 GPD1 GPD2 GPLD1 GPR83 GPT2 GPX5 GPX6 GRAP2 GRIA4 GRID1 GRID2 GRIK1 GRIK2 GRIK3 GRIK5 GRIN2B GRIN2D GRIN3A GRIN3B GRK1 GRK2 GRK3 GRK4 GRK5 GRK7 GRM2 GRM3 GRM4 GRM5 GRM6 GRM7 GRM8 GRPR GSK3A GSN GSR GTF2E1 GTF2F1 GTF2I GUCY1A1 GUCY2C GUCY2D GUCY2F GUSB GYS1 GYS2 GZMA HADHA HADHB HAL HAO1 HCCS HCK HCLS1 HDAC1 HDC HERC1 HERC2 HERC4 HEXA HGD HGF HGS HK2 HK3 HLA-A HLA-B HMGCR HNRNPA1 HNRNPM HPD HPSE2 HRH3 HS3ST2 HS3ST5 HS6ST3 HSD3B1 HSD3B7 HSP90B1 HSPA4 HSPG2 HTR1A HTR1B HTR1E HTR2C HTR5A HTR7 HYAL4 IARS1 IARS2 IDO1 IDS IFIH1 IFNA8 IFNGR1 IGF1R IGF2R IGSF5 IKBKB IKBKE IL10RA IL10RB IL17A IL18RAP IL1B IL1R1 IL21R IL22RA1 IL22RA2 IL2RA IL2RB IL7R IL9R INHBA INPP4A INPP5D INPPL1 INSR INSRR IQGAP1 IQGAP2 IQGAP3 IQSEC2 IQSEC3 IRAK2 IRAK3 IRS1 IRS4 ITGA1 ITGA10 ITGA11 ITGA2 ITGA2B ITGA4 ITGA5 ITGA8 ITGA9 ITGAD ITGAE ITGAL ITGAV ITGB3 ITGB4 ITGB5 ITGB6 ITGB8 ITK ITPK1 ITPR2 ITPR3 JAG1 JAG2 JAK1 JAK2 JAK3 KAT2A KAT2B KCNB1 KCNJ1 KDR KEAP1 KIDINS220 KIR2DL4 KIR3DL2 KIT KITLG KLHL9 KLKB1 KMO KMT5B KNG1 KRAS KYNU L1CAM LAMA1 LAMA2 LAMA3 LAMA4 LAMA5 LAMB1 LAMC1 LAMC3 LARS1 LCLAT1 LCMT1 LCMT2 LCP2 LCT LDLR LEF1 LEPR LHCGR LIFR LIG1 LIG3 LIMK1 LIPC LIPE LLGL2 LMO7 LNPEP LPAR4 LPCAT1 LPCAT4 LRAT LRP2 LRP5 LRP6 LRRC4C LTA4H LTBP1 LYN MAG MAGI1 MAGI2 MAGI3 MALT1 MAML1 MAML2 MAN1A1 MAN1A2 MAN1B1 MAN2A1 MAN2B1 MAN2B2 MANBA MAOB MAP2K1 MAP2K2 MAP3K1 MAP3K13 MAP3K4 MAP3K5 MAP4K1 MAP4K2 MAP4K3 MAPK1 MAPK8IP1 MAPK8IP3 MAPKAPK2 MARS2 MASP2 MAT1A MAX MBL2 MBOAT2 MC2R MC3R MC4R MCCC1 MCHR2 MCM4 MCM6 MDM2 ME1 ME2 MEFV MFSD8 MGAM MGAT3 MLH1 MLH3 MMP14 MMP2 MOGS MRE11 MSH2 MSH3 MSH6 MSMO1 MSN MTHFD1 MTHFD2L MTMR1 MTMR6 MTMR7 MTNR1B MTOR MTR MTREX MYH1 MYH15 MYH2 MYH3 MYH4 MYH7 MYH7B MYH8 MYH9 MYL10 MYL2 MYLK MYLK3 MYO10 NADSYN1 NAGPA NAMPT NBN NCAM2 NCBP1 NCF1 NCF2 NCKAP1L NCSTN NDST1 NDST3 NDST4 NDUFA9 NECTIN3 NECTIN4 NEDD4 NEDD4L NEGR1 NEIL3 NEU2 NEU3 NF1 NFASC NFATC1 NFATC2 NFATC3 NGEF NKD2 NLGN1 NLGN2 NLGN3 NLK NLN NLRP3 NMBR NMNAT2 NMUR2 NNT NOD2 NOS2 NOS3 NOTCH1 NOTCH2 NOTCH3 NOTCH4 NOX1 NOX3 NPAS2 NPBWR2 NPFFR2 NPR1 NPR2 NPY1R NPY2R NR1D1 NRCAM NRG1 NRP1 NRXN2 NRXN3 NSD1 NSD3 NSF NT5C1B NT5E NTN4 NTNG1 NTRK1 NTRK3 NUDT12 OCRL OGDH OGDHL OLR1 OPLAH OPRD1 OPRK1 OR10A3 OR10A4 OR10A5 OR10AG1 OR10C1 OR10G3 OR10G4 OR10G7 OR10G8 OR10H2 OR10J1 OR10K1 OR10K2 OR10Q1 OR10R2 OR10S1 OR10T2 OR10V1 OR10X1 OR10Z1 OR11G2 OR11H1 OR11H4 OR11H6 OR11L1 OR13C2 OR13C3 OR13C4 OR13C5 OR13C8 OR13D1 OR13H1 OR14A16 OR14I1 OR1C1 OR1M1 OR1Q1 OR1S1 OR1S2 OR2A14 OR2A2 OR2A5 OR2AG1 OR2AK2 OR2B11 OR2B2 OR2C3 OR2D2 OR2D3 OR2F1 OR2G2 OR2G3 OR2G6 OR2H2 OR2J2 OR2J3 OR2L8 OR2M2 OR2M3 OR2M4 OR2M5 OR2M7 OR2T1 OR2T10 OR2T11 OR2T12 OR2T3 OR2T33 OR2T4 OR2T6 OR2W3 OR4C11 OR4C12 OR4C16 OR4D10 OR4D11 OR4D5 OR4D6 OR4E2 OR4K1 OR4K13 OR4K15 OR4K17 OR4K5 OR4M1 OR4N2 OR4N5 OR4P4 OR4Q3 OR4S1 OR4S2 OR4X1 OR4X2 OR51A2 OR51A7 OR51B2 OR51B5 OR51D1 OR51E1 OR51E2 OR51F2 OR51G1 OR51G2 OR51I1 OR51I2 OR51M1 OR51Q1 OR51S1 OR51V1 OR52A5 OR52B2 OR52B4 OR52B6 OR52E2 OR52E4 OR52H1 OR52J3 OR52K1 OR52L1 OR52N2 OR52N4 OR52R1 OR56A3 OR56A4 OR5A1 OR5A2 OR5AC2 OR5AP2 OR5AR1 OR5AS1 OR5D13 OR5D14 OR5D16 OR5D18 OR5F1 OR5I1 OR5J2 OR5L1 OR5L2 OR5M1 OR5M10 OR5M11 OR5M3 OR5M8 OR5M9 OR5P2 OR5T2 OR5T3 OR5V1 OR6B1 OR6F1 OR6K2 OR6M1 OR6N1 OR6N2 OR6Q1 OR6S1 OR6T1 OR6V1 OR6Y1 OR7D4 OR7G1 OR8A1 OR8D2 OR8D4 OR8G5 OR8H1 OR8H2 OR8H3 OR8I2 OR8J1 OR8J3 OR8U1 OR8U3 OR9G4 OR9I1 OR9Q1 ORC2 OSMR OTC OTUD5 P2RX1 P2RX5 P2RX6 P2RY10 P2RY8 PAH PAK2 PALS1 PANK3 PANK4 PAOX PAPOLA PAPOLB PAPOLG PAPSS1 PARD3 PARD6A PARP2 PARP4 PATJ PCBP1 PCCA PCK1 PDE11A PDE1B PDE2A PDE3A PDE3B PDE4B PDE5A PDE6A PDE6B PDE6C PDE8A PDE8B PDE9A PDGFC PDGFRA PDGFRB PDHA2 PDSS2 PER1 PER2 PEX1 PFAS PFKL PFKP PGAM2 PGAP1 PGD PGK2 PGM2 PGM2L1 PGR PGS1 PHGDH PHKA1 PHKA2 PHKB PI4KA PIAS1 PIAS4 PIGA PIGB PIGG PIGK PIGO PIGR PIK3AP1 PIK3C2A PIK3C2B PIK3C3 PIK3CA PIK3CB PIK3CD PIK3CG PIK3R1 PIK3R2 PIK3R3 PIK3R4 PIK3R5 PIKFYVE PIP4K2A PIP5K1B PIWIL1 PIWIL2 PIWIL3 PLA2G4A PLA2G6 PLA2G7 PLAT PLCB1 PLCB2 PLCG2 PLD1 PLEKHO2 PLG PLK1 PLOD1 PLPP3 PLRG1 PLXNA1 PLXNA2 PLXNA3 PLXNC1 PML PMS2 PNLIP PNMT POLA1 POLD1 POLD3 POLE POLR1A POLR1D POLR3A POLR3B POLR3C PPARG PPARGC1A PPAT PPCS PPIL2 PPM1B PPP1R3A PPP2R1A PPP2R2D PPP2R5B PPP2R5D PPP2R5E PPP3CA PPP3R2 PPP5C PREX1 PRICKLE1 PRICKLE2 PRKAA2 PRKACA PRKACG PRKCA PRKCE PRKCG PRKCH PRKCI PRKCQ PRKCZ PRKDC PRKG2 PRKN PRKX PRLR PROC PROS1 PRPF18 PRPF19 PRPF3 PRPF4 PRPF40A PRPF6 PRUNE1 PSD PSD2 PSD4 PSEN1 PSMA2 PSMA7 PSMA8 PSMC4 PSMD1 PSMD11 PSMD12 PSME4 PTCH1 PTDSS1 PTEN PTGER2 PTGER4 PTGFR PTGIS PTGS1 PTGS2 PTH1R PTH2R PTPN11 PTPN5 PTPRC PTPRF PTPRJ PTPRR PYGB PYGL PYGM RAB11FIP1 RAB11FIP3 RAB11FIP4 RAB11FIP5 RAB3B RABEP1 RAD21 RAD23B RAD50 RAD52 RAD54B RAD54L RAF1 RAPGEF1 RAPGEF2 RAPGEF4 RASA1 RASA2 RASGRF1 RASGRF2 RASGRP2 RB1 RBL1 RBL2 RBM25 RBPJ RDH16 RELA RELN REN RENBP RET RFC1 RHOA RHOH RIGI RIPK1 RNASEH2B ROBO1 ROBO3 ROCK1 ROCK2 RPE65 RPIA RPL10L RPN1 RPS6KA3 RPS6KA5 RPS6KA6 RPS6KB2 RPSA RPTOR RUFY1 RUVBL1 RXFP2 RXRA RXRG RYR1 RYR2 RYR3 S1PR1 SARDH SCIN SCTR SDC2 SDC4 SEC61A1 SEC63 SELE SELL SELP SEMA3A SEMA3B SEMA3C SEMA3D SEMA3E SEMA3F SEMA3G SEMA4C SEMA4F SEMA5A SEMA6B SEMA6D SERPINA5 SERPINC1 SERPIND1 SERPINE1 SERPING1 SESN2 SESN3 SETD2 SETD7 SETDB1 SF3A1 SF3B1 SF3B3 SF3B4 SFRP4 SGMS1 SH2B1 SH2B2 SH3GL2 SH3KBP1 SHC3 SHISA5 SHMT1 SHMT2 SI SIGLEC1 SKIC2 SKIC3 SLC11A1 SLC17A5 SLC25A4 SLC27A1 SLC27A6 SLC38A3 SLC8A2 SLC8A3 SLC9A1 SLC9A3 SLIT1 SLIT2 SLK SLU7 SMAD2 SMAD3 SMAD4 SMAD9 SMC1A SMC1B SMC3 SMO SMPD3 SMPD4 SMURF2 SNAP47 SNRNP200 SOAT1 SOCS3 SOCS5 SORT1 SOS2 SOX17 SP1 SPIRE1 SPIRE2 SPP1 SPRED1 SRGAP1 SRGAP3 SRP72 SRPRA SRSF1 SRSF6 SSH3 SSTR1 SSTR4 SSX2IP STAG1 STAM STAM2 STAT1 STAT2 STAT3 STAT6 STK11 STK4 STS STT3A STUB1 STX11 STX17 SUCLA2 SULT1E1 SV2A SV2C SYMPK SYNJ1 SYNJ2 TAAR2 TAAR5 TAB1 TAB3 TACR1 TACR3 TAF1L TAOK1 TAOK2 TARS2 TAS1R1 TAS1R2 TAS2R1 TAS2R10 TAS2R16 TAS2R38 TAS2R41 TAS2R60 TAS2R7 TAT TBKBP1 TBL1X TBL1XR1 TCERG1 TCIRG1 TEC TENT4A TFDP1 TFPI TFRC TGFBR1 THBS1 THBS2 THBS4 THOC1 THOC2 THOP1 THRA TIAM1 TICAM1 TJP1 TKTL2 TLN1 TLR1 TLR3 TLR4 TLR7 TLR9 TNC TNFRSF10A TNFRSF11A TNFRSF21 TNFRSF8 TNFSF13 TNFSF13B TNN TNXB TP53 TP73 TPH1 TPH2 TRDMT1 TREH TRIM25 TRIM37 TRIP10 TRPC1 TRPM5 TSC1 TSC2 TSHR TSLP TTK TUBA3C TUSC3 TXK TYR U2AF2 U2SURP UBA1 UBA2 UBA3 UBA6 UBE2G2 UBE2O UBE2Q2 UBE3A UBE3B UBE3C UBE4B UBR5 UCK2 UGDH UGP2 UGT1A3 UGT1A5 UGT1A9 UGT2A3 UGT2B11 UGT2B15 UGT2B17 UGT2B28 UGT2B4 UGT2B7 UGT8 ULK1 UMPS UNC5A UNC5B UNC5C UNC5D UPRT UROD USE1 USP39 VANGL2 VARS1 VAV1 VAV2 VAV3 VCAM1 VCAN VCL VEGFC VHL VNN1 VNN2 VPS45 VTI1B VWF WARS1 WARS2 WEE2 WIF1 WNT10A WNT10B WNT2 WNT2B WNT3A WNT4 WNT5A WWP2 XAB2 XCR1 XDH XRCC1 XRN1 XRN2 XYLB XYLT1 YARS1 ZAP70 ZFYVE16 ZFYVE9
Column: elife-40947-supp5.txt--Gene
Caption: revealed that their point mutation often had a significant effect on pathway expression levels (**Supplementary file 5**)  Significance of change of pathway activity levels after point mutation of UC/EM-i regulators

Genes (273): A1BG ABCC1 ACTA2 ACTL6A ADAM17 ADAR ADORA2A ADORA2B AGAP2 AKT2 ALK ANAPC11 ANAPC15 ANAPC2 AP1S1 APOA1 ARHGEF17 ARRB1 ASH2L ATG7 ATR BCL2 BCL3 BHLHE41 BMAL2 BMP7 BPTF BRAF CALM1 CALM3 CCL11 CCND1 CCNT2 CCS CD4 CDC16 CDC26 CDK4 CDK6 CDK9 CDKN2A CEBPB CEBPG CEBPZ CFD CFTR CIITA CNTF COPS5 CRTC2 CRX CSE1L CSK CTCF CTNNB1 CYP1B1 CYP2A13 DDIT3 DEFA1 DICER1 DNMT1 DPP3 E2F3 E4F1 EBF2 ERBB2 ERCC3 ERCC4 ERF F7 FADD FBXW7 FGF19 FGFR2 FLT1 FOSB FOSL2 FOXG1 FOXH1 FOXJ1 FOXM1 FSHB GAB2 GABPA GABPB1 GABPB2 GAST GATA2 GATA4 GATA6 GLI1 GLI2 GNAI1 GNAI3 GPR39 GSTM1 GSTP1 GTF2F2 GTF2H2 GTF3A GUSB H2AC6 H2AC7 H2AC8 H2AX H2BC11 H2BC21 H2BC3 H2BC5 H3C13 H3C2 H3C6 H4C4 H4C9 HDAC5 HEY2 HGF HIPK1 HMGA2 HMOX1 HNF1A HOXA4 HR IGF1R IKBKB IL10 IL4R ING4 ITPKA JAK2 JUN KAT5 KDM5B KHSRP KLF5 KNG1 KRAS KRT8 LCN2 LDHA LEP LIN37 MACROD1 MAFG MAK MAP2K3 MAP2K5 MAPK8 MAT2B MDM2 MECOM MEF2D MET MITF MLST8 MT1A MTNR1B MYCN NEUROD1 NFE2 NFE2L1 NFKBIB NGF NOX4 NR1D1 NR5A2 NRAS NRF1 ORMDL3 P2RY11 P2RY6 PAX2 PAX3 PAX8 PGR PHB1 PIK3CA PIK3R1 PLAUR PLK1 PML POLR2B POLR2C POLR2D POLR2H POLR2J POLR2K POU2F1 PPP2R1A PPP2R2A PPRC1 PRDM1 PRDX2 PRKAA2 PROX1 PTEN PTGES2 PTGS2 PUM2 RAG1 RAG2 RANBP9 RB1 RB1CC1 RBBP5 RBBP8 RECK RELB REPIN1 RORC RUVBL1 RUVBL2 RXRG RYR1 S100A11 SAP18 SETD1A SF1 SHBG SIRT1 SIRT5 SLC6A3 SMARCB1 SMARCD3 SNAI1 SND1 SNW1 SPDEF SPEN SPHK1 SPHK2 SPP1 SPZ1 SSRP1 STAT5B STAT6 SULT2A1 SUMO1 SUPT7L SVIL TAF10 TBX5 TEAD2 TEK TFAP2A TFAP2C TFDP1 TFDP2 TGFB1 TGIF1 TGS1 TIMP2 TIPARP TLX2 TMF1 TNFSF11 TNIK TP53 TP53BP2 TP63 TRAP1 TRH TRIM24 TRRAP TYR UBA3 UCN USF2 VHL YAP1 ZFPM1 ZNF318 ZNF461
Column: elife-40947-supp6.txt--Regulator
Caption: Institute, 2018a, and calculated the median dependency scores for mutated and non-mutated cell lines (**Supplementary file 6**)  Difference in median dependency between cell lines with regulator mutated and non-mutated

Genes (1365): A1BG AADAC ABCB1 ABCB6 ABCC1 ABCC2 ABL1 ACO1 ACTA2 ACTL6A ADAM17 ADAR ADCY7 ADIPOQ ADIPOR1 ADIRF ADM ADORA2A ADORA2B ADRA2A ADRA2B ADRA2C ADRB1 ADRB2 AGAP2 AGO1 AGO2 AGO3 AGO4 AGT AGTR1 AGTR2 AHR AHRR AIM2 AKAP13 AKR1B1 AKR1B10 AKT1 AKT2 ALDH1A1 ALDH2 ALK ALOX15 ALX1 ALX4 AMH AMN ANAPC1 ANAPC10 ANAPC11 ANAPC15 ANAPC16 ANAPC2 ANAPC4 ANAPC5 ANAPC7 ANGPT1 ANGPT2 ANGPT4 ANXA1 AP1S1 APOA1 APP APPL1 AR ARAF AREG ARHGEF17 ARHGEF2 ARL6IP5 ARNT ARNT2 ARRB1 ARRB2 ARTN ASAH2 ASCL1 ASH2L ATF1 ATF2 ATF3 ATF4 ATF5 ATF6 ATF7 ATG5 ATG7 ATM ATP1B4 ATP2A1 ATP7B ATR BACH1 BACH2 BATF3 BCAR1 BCL2 BCL2L1 BCL3 BCL6 BCL9 BCR BDNF BECN1 BHLHE40 BHLHE41 BID BIN1 BIRC5 BLVRA BMAL1 BMAL2 BMF BMP2 BMP4 BMP6 BMP7 BMPR2 BNIP3L BPTF BRAF BRCA1 BRD4 BSG C5 CA9 CALCA CALCOCO1 CALM1 CALM2 CALM3 CAMP CARM1 CASP1 CASP3 CASP8 CASR CAT CAV1 CAV3 CBFA2T3 CBFB CBL CBR1 CCDC59 CCKBR CCL11 CCL2 CCL5 CCN1 CCN2 CCNC CCND1 CCND3 CCNH CCNT1 CCNT2 CCS CD2 CD28 CD3D CD3E CD3G CD4 CD40LG CD44 CD55 CD80 CD86 CD8A CDC16 CDC23 CDC25C CDC26 CDC42 CDC5L CDH1 CDH2 CDK12 CDK19 CDK4 CDK6 CDK7 CDK8 CDK9 CDKN1A CDKN1B CDKN2A CDKN2D CDX2 CEBPB CEBPD CEBPG CEBPZ CES1 CES2 CFD CFTR CGA CGB8 CHEK1 CHEK2 CHRNA3 CHRNA5 CHRNA7 CHRNB2 CHUK CIITA CITED2 CLDN3 CLDN4 CLEC4E CLOCK CLPTM1L CLU CMA1 CMTM2 CNR1 CNR2 CNTF COL18A1 COMMD1 COMT COPS5 CP CRABP2 CREB1 CREB3L1 CREB3L3 CREBBP CREM CRH CRHR2 CRP CRTC1 CRTC2 CRTC3 CRX CRY1 CRY2 CSE1L CSF1 CSF2 CSF3 CSK CTBP1 CTCF CTDP1 CTDSP1 CTNNB1 CTNND1 CUX1 CXCL1 CXCL12 CXCR3 CXCR4 CYBA CYBB CYLD CYP1A1 CYP1A2 CYP1B1 CYP26A1 CYP27B1 CYP2A13 CYP2C9 CYP2D6 CYP2E1 CYP3A4 CYP4Z1 CYSLTR1 DAXX DBP DCD DDAH1 DDB2 DDIT3 DDIT4 DDX17 DDX54 DEFA1 DEFA1B DEK DHCR24 DHFR DICER1 DKK1 DLC1 DNAJB1 DNMT1 DNMT3A DNMT3B DPP3 DRD2 DUSP1 DUSP6 DVL3 E2F2 E2F3 E2F4 E2F5 E2F6 E2F7 E2F8 E4F1 EBF1 EBF2 EBI3 EDN1 EDNRA EDNRB EGF EGFR EGLN1 EGR1 EGR2 EGR3 EGR4 EHMT1 EHMT2 EIF2A EIF2AK3 EIF2S1 ELANE ELAVL1 ELF1 ELF2 ELL EN1 ENO1 ENTPD1 EOMES EP300 EP400 EPAS1 EPO EPOR ERBB2 ERBB4 ERCC2 ERCC3 ERCC4 ERCC6 EREG ERF ERN1 ESR1 ESR2 ESRRA ESRRB ESRRG ETFA ETS1 ETS2 ETV4 ETV5 ETV7 EZH2 EZR F2 F2RL1 F3 F5 F7 FABP4 FADD FAM120B FANCD2 FANCI FASLG FASN FBXO6 FBXW7 FCER2 FGB FGF10 FGF19 FGF2 FGF7 FGF8 FGF9 FGFR1 FGFR2 FHL2 FKBP4 FLT1 FLT3 FLT3LG FN1 FOS FOSB FOSL1 FOSL2 FOXA1 FOXA3 FOXC1 FOXD3 FOXF1 FOXF2 FOXG1 FOXH1 FOXI1 FOXJ1 FOXJ2 FOXL1 FOXL2 FOXM1 FOXN1 FOXO1 FOXO3 FOXP1 FOXP3 FOXQ1 FSCN1 FSHB FST FTL FXN FYN FZR1 G3BP1 GAB1 GAB2 GABPA GABPB1 GABPB2 GADD45A GAST GATA1 GATA2 GATA3 GATA4 GATA6 GBA1 GCM1 GDNF GEMIN4 GFI1 GHRL GJB1 GLI1 GLI2 GLI3 GLO1 GLRX GNAI1 GNAI2 GNAI3 GNAO1 GNAQ GNAS GNAZ GNMT GPR39 GPX1 GPX4 GRB2 GREM1 GSK3A GSK3B GSN GSTA1 GSTM1 GSTO1 GSTP1 GSTT1 GTF2A2 GTF2F1 GTF2F2 GTF2H1 GTF2H2 GTF2H3 GTF2H4 GTF3A GUSB H2AB1 H2AC14 H2AC18 H2AC19 H2AC4 H2AC6 H2AC7 H2AC8 H2AX H2AZ1 H2BC1 H2BC11 H2BC12 H2BC13 H2BC14 H2BC15 H2BC17 H2BC21 H2BC26 H2BC3 H2BC5 H2BC9 H3-3A H3-3B H3C1 H3C10 H3C11 H3C12 H3C13 H3C14 H3C15 H3C2 H3C4 H3C6 H4C1 H4C11 H4C12 H4C13 H4C14 H4C15 H4C16 H4C2 H4C3 H4C4 H4C5 H4C6 H4C8 H4C9 HAMP HAND1 HBA1 HBA2 HBEGF HBP1 HCAR2 HCFC1 HDAC1 HDAC2 HDAC3 HDAC4 HDAC5 HDAC6 HDAC7 HDAC8 HES1 HES6 HEY1 HEY2 HEYL HGF HHIP HIF1A HIF3A HIP1 HIPK1 HIPK2 HLA-A HLA-DRA HLA-DRB1 HLF HMGA1 HMGA2 HMGCR HMOX1 HNF1A HNF1B HNRNPA1 HNRNPD HOMER3 HOXA3 HOXA4 HOXA5 HOXA9 HOXB13 HOXC4 HPX HR HRH1 HRH2 HRH4 HSD11B1 HSD11B2 HSF2 HSPA1A HSPA1B HSPA5 HSPA9 HTR2A IAPP ICAM1 IDH3A IFNA1 IFNA10 IFNA13 IFNA14 IFNA16 IFNA17 IFNA2 IFNA21 IFNA4 IFNA6 IFNA7 IFNA8 IFNAR1 IFNAR2 IFNB1 IFNG IGF1 IGF1R IGF2BP1 IGFBP5 IHH IKBKB IL10 IL11 IL12A IL12B IL12RB2 IL13 IL15 IL17A IL18 IL18R1 IL18RAP IL1A IL1B IL1RN IL2 IL23A IL23R IL24 IL27 IL27RA IL2RA IL3 IL4 IL4R IL5 IL6 IL6R IL6ST ILK ING4 INHBA INSR IRF1 IRF2 IRF3 IRF4 IRF7 IRF8 ISL1 ITGA4 ITGAL ITGAV ITGB1 ITGB2 ITPKA JAG1 JAK1 JAK2 JDP2 JMY JUN JUNB JUND KAT2A KAT2B KAT5 KAT7 KCNMA1 KCNMB1 KDM1A KDM3A KDM4B KDM4C KDM5B KDR KEAP1 KHSRP KIT KL KLF12 KLF2 KLF5 KLF8 KLK2 KLK3 KMT2B KMT2C KMT2D KMT2E KNG1 KRAS KRT18 KRT8 LAT LATS2 LCK LCN2 LDB1 LDHA LDLR LEF1 LEP LEPR LGALS1 LHX3 LIF LIN37 LMNA LMO1 LMO2 LPA LPIN1 LPL LRIG1 LRRK2 LTA LY96 MACROD1 MAF MAFA MAFG MAK MAML1 MAMLD1 MAP2K1 MAP2K2 MAP2K3 MAP2K4 MAP2K5 MAP2K6 MAP3K1 MAP3K5 MAP4K4 MAPK1 MAPK11 MAPK12 MAPK14 MAPK3 MAPK7 MAPK8 MAPK9 MAPKAPK2 MAPKAPK3 MAT2B MAX MAZ MDC1 MDM2 MDM4 MECOM MED1 MED10 MED11 MED12 MED13 MED13L MED14 MED15 MED16 MED17 MED19 MED20 MED21 MED22 MED23 MED24 MED26 MED27 MED28 MED29 MED30 MED31 MED4 MED6 MED7 MED8 MED9 MEF2C MEF2D MEIS1 MET MFGE8 MGAT5 MGMT MIF MITF MLH1 MLST8 MLX MLXIPL MME MMP14 MMP9 MNAT1 MOV10 MPG MPO MRTFA MSH3 MSMO1 MSX1 MT1A MT2A MTA1 MTF1 MTNR1B MTOR MXD1 MYB MYBL2 MYC MYCBP MYCN MYD88 MYOCD MYOD1 MYOG NANOG NCF1 NCOA1 NCOA2 NCOA3 NCOA4 NCOA6 NCOA7 NCOR1 NCOR2 NDFIP1 NDRG1 NDRG2 NELFA NELFB NELFCD NELFE NEUROD1 NEUROG3 NF1 NFAT5 NFATC1 NFATC2 NFATC3 NFATC4 NFE2 NFE2L1 NFE2L2 NFIB NFKB1 NFKBIA NFKBIB NFYA NFYB NGF NGFR NHLH1 NKX2-1 NKX2-5 NLRC5 NLRP3 NMNAT1 NOC2L NOD2 NOG NOS3 NOTCH1 NOTCH2 NOX4 NOXO1 NPAS2 NPC1 NPM1 NQO1 NQO2 NR0B1 NR0B2 NR1D1 NR1H2 NR1H4 NR1I2 NR1I3 NR2C1 NR2C2 NR2F1 NR3C1 NR3C2 NR4A1 NR4A2 NR4A3 NR5A1 NR5A2 NR6A1 NRAS NRF1 NRG1 NRIP1 NTF3 NTRK2 NUDT1 NUPR1 ODC1 OGG1 OGT ONECUT1 OR5I1 ORMDL3 OSM P2RX4 P2RX7 P2RY11 P2RY6 PARG PARP1 PARP14 PATZ1 PAWR PAX2 PAX3 PAX4 PAX5 PAX6 PAX8 PBX1 PCBP1 PCNA PDCD4 PDE4A PDGFA PDGFB PDK4 PDX1 PELP1 PER1 PER2 PEX19 PGR PHB1 PHB2 PIAS1 PIAS3 PIAS4 PIK3CA PIK3R1 PIN1 PINK1 PITX2 PKN1 PKN3 PLAUR PLCG1 PLD1 PLD2 PLK1 PLK3 PLXND1 PMAIP1 PML PNCK POLH POLR2A POLR2B POLR2C POLR2D POLR2E POLR2G POLR2H POLR2I POLR2J POLR2K POLR2L POMC PON1 POR POSTN POU1F1 POU2F1 POU3F1 POU3F2 POU4F1 POU4F2 POU5F1 POU6F1 PPARA PPARD PPARG PPARGC1A PPARGC1B PPIA PPP1R13B PPP1R15A PPP2CA PPP2R1A PPP2R2A PPP2R5C PPP2R5E PPRC1 PRAM1 PRDM1 PRDX1 PRDX2 PRDX4 PRKAA1 PRKAA2 PRKACA PRKACB PRKCA PRKCB PRKCD PRKCE PRKCG PRKCH PRKCQ PRKCZ PRKDC PRKG1 PRLR PRMT5 PRMT6 PRODH PROX1 PRRX2 PSEN1 PSEN2 PTCH1 PTEN PTF1A PTGDR PTGDS PTGER1 PTGER2 PTGES PTGES2 PTGR1 PTGS1 PTGS2 PTH PTHLH PTK2B PTMA PTPN1 PTPN2 PUM2 RAC1 RAD23B RAD51 RAD51D RAF1 RAG1 RAG2 RALA RANBP9 RAP2A RARB RARG RASSF1 RASSF5 RB1 RB1CC1 RBBP4 RBBP5 RBBP7 RBBP8 RBL1 RBL2 RBM4 RBP2 RBPJ RCOR1 RECK REL RELA RELB REPIN1 REST RFX1 RHEB RHOA RHOB RNASEL RNF128 RNF187 RNF34 RORA RORC RPL11 RPS6KA3 RPS6KB1 RPTOR RREB1 RUNX1 RUNX2 RUNX3 RUVBL1 RUVBL2 RXRA RXRB RXRG RYBP RYR1 S100A11 S100A4 S100B S1PR3 SALL4 SAP18 SAP30 SCAI SDC2 SEMA4A SENP1 SERPINB5 SESN2 SETD1A SETD1B SETD7 SF1 SFRP2 SFTPA2 SGK1 SGK2 SHBG SHC1 SHH SIK1 SIN3A SIN3B SIRT1 SIRT3 SIRT4 SIRT5 SIRT7 SKI SLC20A1 SLC22A2 SLC31A1 SLC38A2 SLC39A2 SLC39A6 SLC39A8 SLC3A2 SLC46A1 SLC6A3 SLURP1 SMAD1 SMAD2 SMAD3 SMAD4 SMAD7 SMAD9 SMARCA2 SMARCA4 SMARCB1 SMARCC1 SMARCC2 SMARCD1 SMARCD3 SMARCE1 SMO SMPD1 SNAI1 SNCA SND1 SNW1 SOD1 SOD2 SOS1 SOX2 SOX30 SOX9 SP1 SP3 SP4 SPARC SPDEF SPDL1 SPEN SPHK1 SPHK2 SPI1 SPP1 SPZ1 SQSTM1 SRC SRD5A1 SREBF1 SREBF2 SRF SRSF2 SRSF3 SRY SSRP1 SSTR2 SSTR5 STAM STAM2 STAT1 STAT2 STAT3 STAT4 STAT5A STAT5B STAT6 STK11 STK17A SULT2A1 SUMO1 SUPT16H SUPT3H SUPT4H1 SUPT5H SUPT7L SVIL TAB2 TAC1 TADA2B TAF10 TAF12 TAL1 TBK1 TBL1X TBL1XR1 TBP TBX21 TBX5 TCF12 TCF3 TCF4 TCF7 TCF7L1 TCF7L2 TDP1 TEAD1 TEAD2 TEAD4 TEK TERT TES TFAM TFAP2A TFAP2B TFAP2C TFAP4 TFCP2 TFDP1 TFDP2 TFEB TGFA TGFB1 TGFB1I1 TGFB2 TGFB3 TGFBI TGIF1 TGIF2 TGS1 THPO THRA THRAP3 THRB TIMP2 TIPARP TLE1 TLE5 TLR2 TLR3 TLR4 TLR9 TLX2 TMF1 TNF TNFAIP3 TNFAIP6 TNFRSF10A TNFRSF10B TNFRSF10C TNFRSF10D TNFRSF1A TNFSF11 TNIK TNRC6A TNRC6B TNRC6C TOP2B TOPBP1 TP53 TP53BP2 TP63 TP73 TRAF4 TRAP1 TRH TRIB3 TRIM24 TRIM28 TRIM33 TRIM59 TRIM7 TRIP6 TRPM7 TRPV1 TRPV4 TRPV6 TRRAP TSC22D3 TSHB TSLP TTF1 TWIST1 TXLNG TXN TXNIP TYK2 TYMP TYMS TYR UBA3 UBE2C UBE2D1 UBE2E1 UBE3A UBP1 UCN UCP1 UGT1A3 USF2 UXT VAV3 VDR VEGFA VEGFC VHL VIP VSX1 WDR5 WNT3A WNT5A WNT7A WRN WT1 WWTR1 XBP1 XPA XRCC5 XRCC6 YAP1 YBX1 YY1 ZAP70 ZBTB14 ZBTB17 ZBTB18 ZBTB33 ZEB1 ZFHX3 ZFPM1 ZHX2 ZIC1 ZIC2 ZIC3 ZMIZ2 ZMYND8 ZNF318 ZNF366 ZNF385A ZNF423 ZNF461 ZNF467 ZNFX1
Column: elife-40947-supp3.txt--Regulator
Caption: EM downstream targets (>1/10 UC and EM genes) (UC/EM-i regulators) (Figure 3B, main panel, **Supplementary file 3**)  Regulator classification

Paper: PMC6402835
